Gene lists read by software from the paper's tables and supplementary files (Rummagene). Names were converted to human gene symbols, whatever the organism studied; row order is not kept.

Genes (554): ABCA1, ABCB4, ABCC8, ABCC9, ABCG2, ACE, ACKR1, ACO2, ACP5, ACTA1, ADA, ADA2, ADAMTS13, ADAT2, ADD1, ADIPOQ, ADRB1, AGPAT2, AGRP, AGT, AGTR1, AIP, AIRE, AKT2, ALG14, ALMS1, ALPL, AMN, AMT, ANGPTL3, ANGPTL4, ANK1, ANKRD26, APOA1, APOA2, APOA5, APOE, APP, APPL1, AQP7, ARL6, ARMC5, ASIP, ASXL2, ATM, ATP2A1, ATXN2, ATXN3, AVP, B2M, B9D2, BANF1, BAX, BBS1, BBS4, BCHE, BIN1, BLK, BLM, BMP1, BMP2, BSCL2, C1QA, C1QB, C1QC, C1R, C1S, C3, CACNA1A, CACNB2, CAPN10, CAPN5, CARD11, CARD14, CASP10, CASP8, CASR, CAV1, CAV3, CAVIN1, CCDC28B, CCL2, CCL5, CCND1, CCR5, CD19, CD209, CD247, CD27, CD36, CD3E, CD3G, CD4, CD40, CD44, CD55, CD81, CD8A, CDH1, CDK4, CDK5, CDKN1B, CEL, CEP19, CETP, CFB, CFH, CFI, CFTR, CHAT, CHRNA1, CHRNE, CIDEC, CIITA, CISD2, CLEC7A, CLN3, CNBP, CNTN2, COL2A1, COL4A3, COL7A1, COL9A1, COPA, CORO1A, COX4I2, CP, CPT1C, CPT2, CR1, CR2, CREB1, CRH, CRYAB, CST9, CTCFL, CTLA4, CTNS, CTSK, CTSO, CUBN, CYC1, CYP17A1, CYP19A1, CYP21A2, CYP2C19, CYP2C9, CYP7B1, DCAF17, DCLRE1C, DCXR, DGAT1, DLAT, DMPK, DMXL2, DNAJC3, DNAJC5B, DNMT1, DOCK8, DSG1, DSG4, DSP, DYRK1B, DYSF, ECE1, ECM1, EDAR, EDN1, EGR2, EHHADH, EHMT1, EIF2AK3, ELANE, ELN, ENPP1, EPCAM, EPHX2, EPO, ERCC6, ERCC8, ESR1, EZH2, F13A1, F2, FADD, FANCA, FAS, FASLG, FBN1, FBP1, FCGR2B, FCGR3A, FCGR3B, FCN3, FGF10, FGL1, FOXC2, FOXO1, FTCD, FXN, GAD1, GATA3, GATA6, GBA1, GCDH, GCGR, GCK, GCKR, GCM2, GCSH, GDNF, GFI1, GFPT1, GH1, GHR, GLDC, GLI3, GLIS3, GLRX5, GLUD1, GNA11, GNAS, GPHN, GYPA, GYPC, GYS1, GYS2, HADH, HAMP, HBA1, HBB, HCRT, HEXB, HFE, HLA-DQB1, HNF1A, HNF1B, HNF4A, HNRNPDL, HOMER2, HP, HR, HRAS, HSD11B1, HSD3B2, HSPA6, HSPB1, HTT, ICOS, IDUA, IER3IP1, IFIH1, IFNG, IFNL3, IGF1, IGF1R, IGFALS, IKBKB, IL10, IL12B, IL17F, IL17RA, IL1B, IL1RN, IL21, IL23R, IL2RA, IL6, IL7R, INPPL1, INSL3, INSL6, INSR, IRF5, IRF7, IRF8, IRS1, IRS2, ISG15, ITCH, ITGB3, ITK, ITPR1, ITPR2, JAG1, KCNA1, KCNJ11, KHK, KIF11, KLF11, KMT2D, KRAS, LAMA3, LAMA4, LAMB2, LAMB3, LAMC1, LAMC2, LAT, LBR, LCK, LDHB, LDLR, LEP, LEPR, LIPC, LIPE, LMNA, LMNB1, LPIN1, LPIN2, LPL, LRBA, LRP2, LRP6, LRPPRC, MAGEL2, MAN2B1, MAP2K1, MAPK8IP1, MASP2, MBL2, MC3R, MC4R, MEF2A, MERTK, MKKS, MLYCD, MMP1, MMP2, MMP9, MOG, MPO, MPZ, MSH3, MSH6, MSS51, MTOR, MTTP, MYD88, MYO5B, NBAS, NBN, NCF1, NDN, NEUROD1, NEUROG3, NFKB1, NFKB2, NKX2-5, NLRP1, NLRP3, NOD2, NOS2, NPHP3, NR0B2, NR1H4, NR3C1, NR5A1, NRAS, NRXN1, NSMCE2, NT5E, NUMA1, OCLN, OGG1, OTULIN, OXCT1, PAX4, PAX6, PAX8, PBX1, PCBD1, PCNT, PCSK1, PDCD1, PDE4D, PDGFB, PDX1, PFKM, PGM3, PIK3CA, PIK3R1, PIK3R2, PLCD1, PLCG2, PLIN1, PLOD1, PLXNB1, PMM2, PMP22, PNLIP, PNP, PNPLA2, POC1A, POLD1, POLE, POLR3A, POMC, PON1, POP1, POU1F1, PPARG, PPARGC1B, PPP1R15B, PPP1R3A, PRDM16, PRF1, PRKACA, PRKAR1A, PRKCD, PROC, PROK2, PROS1, PRSS1, PSEN1, PSEN2, PSMB8, PSTPIP1, PTEN, PTF1A, PTGIS, PTH, PTPN11, PTPRC, PTRH2, RAB27A, RAB31, RAB7A, RAG1, RAG2, RBP4, RECQL4, RELB, RFX5, RFX6, RFXANK, RFXAP, RIT1, RNASEH2A, RORC, RPH3AL, RPS19, SAG, SALL4, SAMD9, SAMHD1, SARS2, SBDS, SCN10A, SCNN1G, SDC3, SEC61A1, SELENON, SEMA4A, SEMA7A, SEPSECS, SERPINE1, SERPING1, SFTPB, SGCB, SHANK3, SHPK, SIM1, SIX3, SIX5, SLC10A2, SLC14A1, SLC16A1, SLC19A2, SLC19A3, SLC26A4, SLC27A4, SLC29A3, SLC2A1, SLC2A10, SLC2A2, SLC37A4, SLC3A1, SLC4A1, SLC5A2, SLC5A5, SLC6A4, SLC7A9, SLN, SMAD4, SMARCAL1, SMARCB1, SNRPB, SNRPE, SNRPN, SPINK1, SRP72, ST3GAL5, STAR, STAT1, STAT3, STAT5B, STIM1, STK11, STK4, STUB1, STX1B, STXBP1, SUMO4, TAP1, TBC1D4, TBX1, TBX21, TF, TFAM, TFAP2B, TFG, TG, TGFB1, TGFB2, TGFB3, TLR5, TMPRSS15, TNFAIP3, TNFRSF13B, TNFRSF13C, TNFRSF1A, TNFSF11, TOR1A, TP53, TPM3, TPMT, TPO, TRAF3IP2, TREX1, TRIM37, TRIP11, TRMT10A, TSHR, TTC7A, TULP1, TWNK, TYK2, UBR1, UCP3, VANGL1, VEGFA, VHL, VPS13B, VWF, WFS1, WRN, XRCC4, ZAP70, ZBTB20, ZFP57, ZMPSTE24, ZNF212
Column: 41467_2020_20087_MOESM11_ESM.xlsx-Supplementary_Data_8B-MODY_genes
Caption: S-LDSC. We determined that the non-coding annotations retained the bulk of the overall signals (**8**)  Supplementary Dataset 8

Genes (544): AASS, ABCA1, ABCB6, ABCC6, ABCD3, ABCD4, ABCG2, ABCG5, ABCG8, ABO, ACAD8, ACD, ACKR1, ACP5, ACSL6, ACTN4, ACVR1, ACVRL1, ADA, ADA2, ADAMTS13, ADAR, ADAT2, AIRE, AK1, AKT1, ALAD, ALDH2, ALDOA, ALG12, ALG8, ALPL, AMN, ANK1, ANKLE2, ANKRD26, APC, APOA2, APOB, ASAH1, ASXL1, ATM, ATP7B, ATR, BDNF, BLM, BMP2, BMPR1A, BPGM, BRCA1, BRCA2, BRIP1, BRPF1, BSND, C3, C5, C8A, C9, CA2, CAD, CALR, CARD11, CASP10, CASP8, CASR, CBL, CBS, CCND2, CCR5, CD151, CD27, CD2AP, CD36, CD3G, CD55, CD59, CDAN1, CDH1, CDIN1, CDK4, CDK5RAP2, CDK6, CEBPA, CFI, CFTR, CHIC2, CHRNA1, CHRND, CHRNG, CLCN7, CLDN3, COA7, COG7, COL1A1, COL1A2, COL2A1, COL4A1, COL7A1, COQ2, CORO1A, COX10, COX14, COX20, COX4I2, COX6B1, COX8A, CP, CPO, CPOX, CR1, CREBBP, CRIPT, CSF1R, CSF2RB, CTC1, CTCFL, CTLA4, CTSA, CTSK, CTSO, CUBN, CYP21A2, DCLRE1C, DDX28, DGKE, DHCR7, DHFR, DIAPH1, DICER1, DNAJC19, DNAJC5B, DNM2, DOCK8, DONSON, DPAGT1, ECM1, EDN1, EIF2AK3, ELANE, ELMO2, ELN, ENG, EP300, EPB41, EPB42, EPHB4, EPHX2, EPO, EPOR, EPX, EQTN, ERBB2, ERCC1, ERCC2, ERCC4, ERCC6L2, ERCC8, ETV6, EZH2, F5, FAM111A, FAN1, FANCA, FANCC, FANCD2, FANCE, FANCF, FANCG, FANCI, FANCL, FARS2, FAS, FASLG, FASTKD2, FBLN5, FBP1, FECH, FERMT3, FGF23, FGFR2, FLT3, FLT4, FLVCR1, FMO3, FOXC2, FOXRED1, FTCD, FTL, FUT2, FYB1, G6PC1, G6PC3, GALNT3, GALNT9, GALT, GATA2, GBA1, GCLC, GCNT2, GDNF, GFI1B, GH1, GHR, GLRX5, GNE, GP1BA, GPI, GSS, GSTZ1, GYPA, GYPC, HAMP, HBA1, HBA2, HBB, HBD, HBG1, HFE, HK1, HMBS, HMGCL, HMOX1, HNF1A, HNF1B, HOXA11, HPS6, HRAS, HSPA9, HTT, IBA57, IDUA, IFIH1, IFNG, IFNGR1, IFNL3, IKZF1, IL10, IL21, IL21R, IL2RA, INVS, IRF1, IRGM, IRX5, ISCA1, ITGA2B, ITGB3, ITK, ITPA, JAK2, KCNJ11, KCNN4, KCNQ1, KCNQ2, KEL, KIT, KL, KLF1, KLF6, KMT2D, KRAS, LAMTOR3, LARS2, LAT, LBR, LCAT, LCK, LDHB, LDLR, LIFR, LIG1, LIG4, LIPA, LMBRD1, LMNA, LPIN2, LPL, LPP, LRBA, LYRM7, LYST, MAD2L2, MAGI2, MC3R, MCM4, MCPH1, MECOM, MEFV, MLLT10, MMAA, MMAB, MMACHC, MMADHC, MMP1, MPI, MPIG6B, MPL, MTHFR, MTR, MTRR, MUC1, MUTYH, MVK, MYADM, MYB, MYD88, NBEAL2, NBN, NDUFA11, NDUFAF1, NDUFAF2, NDUFAF3, NDUFAF4, NDUFAF5, NDUFB3, NDUFB9, NDUFS1, NDUFS2, NDUFS3, NDUFS4, NDUFS6, NDUFV1, NDUFV2, NEK1, NEU1, NF1, NFKB1, NKX2-1, NLRC4, NLRP1, NLRP3, NOP10, NOS2, NOTCH1, NPC1, NPHP1, NPHP3, NPHP4, NPHS1, NPM1, NR1H4, NR3C1, NRAS, NSD3, NT5C3A, NUBPL, NUP214, OAT, OCLN, OPA1, OSR2, OSTM1, P4HB, PALB2, PARN, PCCA, PCCB, PDHX, PEPD, PET100, PFKM, PGM3, PGRMC2, PHGDH, PICALM, PIEZO1, PIGT, PIK3CA, PKD1, PKHD1, PKLR, PLEC, PLG, PLPBP, PLXNB1, PNLIP, PNP, PNPO, POLG, PPM1D, PPOX, PRF1, PRKACG, PRKCD, PRKG1, PRNP, PSAP, PSMB8, PTCH1, PTCH2, PTEN, PTF1A, PTPN11, PUS1, PXMP2, RAB31, RAD51, RAD51C, RAD54L, RAG1, RAG2, RB1, RB1CC1, RBM8A, RECQL4, REN, RET, RFX6, RHAG, RHCE, RHD, RIT1, RMND1, RNASEH2A, ROR2, RPL11, RPL15, RPL26, RPL27, RPL35A, RPL5, RPS14, RPS17, RPS19, RPS23, RPS24, RPS26, RPS27, RPS28, RPS29, RPS7, RTEL1, RUNX1, SAMD9, SAMD9L, SAMHD1, SARS2, SBDS, SCARB2, SCO1, SEC23B, SEC61A1, SERPINE1, SF3B1, SFTPC, SFXN4, SGPL1, SH2B3, SHPK, SKIC2, SKIC3, SLC11A2, SLC19A2, SLC25A19, SLC25A26, SLC25A38, SLC29A3, SLC2A1, SLC37A4, SLC39A8, SLC40A1, SLC46A1, SLC4A1, SLC67A1, SLC6A4, SLC7A7, SLCO1B3, SLCO2A1, SLX4, SMAD4, SMARCA4, SMARCAL1, SMARCD2, SMPD1, SNAI2, SNX10, SOX18, SPTA1, SPTAN1, SPTB, SRD5A3, SRP72, SRSF5, STAT1, STAT3, STEAP3, STIM1, STK11, STK4, STRC, STX11, SUFU, SUGCT, TACO1, TAL1, TALDO1, TAT, TBCE, TBX1, TBX21, TBXAS1, TCIRG1, TCN2, TELO2, TERT, TET2, TF, TFR2, TFRC, TGFB1, THPO, THRA, TIMMDC1, TINF2, TMEM126B, TMEM67, TMPRSS6, TNFAIP3, TNFRSF11B, TNFRSF1A, TNFSF11, TP53, TPI1, TPK1, TRNT1, TRPM6, TSG101, TTC7A, UBA5, UBE2T, UMPS, UROD, UROS, VHL, VPS13A, VPS33A, VPS45, WFS1, XPA, XRCC2, XRCC4, XYLT1, XYLT2, YARS2
Column: 41467_2020_20087_MOESM11_ESM.xlsx-Supplementary_Data_8B-Hematologic_Disorder_genes
Caption: S-LDSC. We determined that the non-coding annotations retained the bulk of the overall signals (**8**)  Supplementary Dataset 8

Genes (542): A4GALT, ABCA1, ABCC8, ACKR1, ACP5, ADA, ADA2, ADAM17, ADAMTS13, ADAT2, ADIPOQ, ADRB1, AFG2A, AGPAT2, AGTR1, AICDA, AIRE, AK2, AKT1, AKT2, ALDOB, ALG12, ALG14, ALPL, AMN, ANK1, ANKRD26, AP3B1, AP3D1, APOA2, APOE, APP, APTX, ATM, ATP7B, AVP, B2M, BANF1, BAX, BCL10, BCL11B, BCL2, BCR, BIN1, BLK, BLNK, BLOC1S6, BMP2, BMPR2, BRCA2, BSG, BTD, BUB1B, C1QA, C1QB, C1QC, C1R, C1S, C3, C5, CACNA1A, CACNB2, CALR, CANT1, CAPN5, CARD11, CARD14, CARD9, CASP10, CASP8, CASR, CAST, CAV1, CAVIN1, CCL11, CCL2, CCL5, CCR5, CD19, CD207, CD209, CD247, CD27, CD36, CD3D, CD3E, CD3G, CD4, CD40, CD44, CD55, CD79B, CD81, CD8A, CDC73, CDCA7, CDH1, CDSN, CEBPA, CEL, CFB, CFD, CFH, CFHR3, CFI, CFTR, CHAT, CHIC2, CHRNA1, CHRNE, CHRNG, CHUK, CIITA, CLEC7A, CLN3, CNTN2, COG6, COL17A1, COL2A1, COL4A3, COL7A1, COLQ, COPA, CORO1A, CR1, CR2, CREBBP, CRH, CRYAB, CSF2RB, CSF3R, CTCFL, CTLA4, CTPS1, CTSC, CTSK, CTSO, CUBN, CX3CR1, CXCL12, CXCR1, CXCR4, CYBA, CYP17A1, CYP21A2, CYP26B1, CYP2B6, CYP2C19, CYP7B1, DCLRE1C, DGAT1, DLAT, DNAJC5B, DNMT3B, DOCK2, DOCK8, DOK7, DSG1, DSG4, DSP, DST, DYSF, ECM1, EDAR, EED, EGR2, ELANE, ELN, EPCAM, EPG5, EPHX2, EPO, ERCC2, ERCC3, ESR1, ETV6, EXTL3, EYA1, F13A1, F5, FADD, FAS, FASLG, FBN1, FCGR2B, FCGR3A, FCGR3B, FCN3, FERMT3, FGF10, FGL1, FLT3, FOXE1, FOXE3, FOXN1, FOXO1, FTCD, GAD1, GATA2, GATA3, GBA1, GCGR, GCK, GCM2, GCNT2, GFI1, GFPT1, GHR, GLRA1, GNB1, GPHN, GPI, GRIN1, GRM1, GUSB, GYPA, GYPC, HAX1, HBB, HCRT, HELLS, HEXB, HFE, HIVEP2, HLA-DQB1, HNF1A, HNF1B, HNF4A, HOMER2, HR, HSPA6, ICOS, IDUA, IFIH1, IFNAR2, IFNG, IFNGR1, IFNGR2, IFNL3, IGLL1, IKBKB, IKZF1, IL10, IL12B, IL12RB1, IL17F, IL17RA, IL1B, IL1RN, IL21, IL21R, IL23R, IL2RA, IL4R, IL6, IL7R, IRAK4, IRF5, IRF7, IRF8, IRGM, IRS1, IRS2, ISG15, ITCH, ITGB2, ITGB3, ITGB6, ITK, JAK2, JAK3, KCNA1, KCNJ11, KCNMB1, KIF11, KIT, KLF6, KLHL7, KMT2A, KMT2D, KRAS, KRT25, LAMA3, LAMA4, LAMB2, LAMB3, LAMC1, LAMC2, LAMTOR2, LARP7, LAT, LBR, LCK, LDLR, LEMD3, LEP, LIG1, LIG4, LIPC, LMF1, LMNA, LMNB1, LMX1B, LPL, LPP, LRBA, LRP2, LRP4, LYST, MAD1L1, MALT1, MAN2B1, MAPK8IP1, MASP2, MBL2, MC3R, MCM4, MERTK, MLLT10, MLPH, MMP1, MMP9, MOG, MPZ, MS4A1, MSH2, MSMO1, MSR1, MSS51, MTOR, MUSK, MYC, MYD88, MYO5A, MYO5B, NBAS, NBN, NCF1, NCF2, NCF4, NEUROD1, NFKB1, NFKB2, NFKBIA, NGF, NHEJ1, NKX2-5, NLRP1, NOD2, NOS2, NPM1, NR5A1, NRAS, NRXN1, NSD3, NSMCE3, NT5E, NTRK1, NUMA1, NUP214, OCLN, OSR2, OTULIN, PACS1, PAX4, PAX8, PCNA, PDCD1, PDGFRB, PGM3, PGRMC2, PICALM, PIK3CA, PIK3CD, PIK3R1, PIK3R2, PLCG2, PLXNB1, PML, PMP22, PMS2, PNKP, PNP, POLE, POLR3A, POP1, POU1F1, PPARG, PPP1R15B, PPP1R3A, PRF1, PRKAR1A, PRKCD, PRKDC, PROC, PROM1, PROS1, PSEN1, PSEN2, PSMB8, PSMC3IP, PTEN, PTH, PTPRC, RAB23, RAB27A, RAC2, RAD50, RAG1, RAG2, RAPSN, RBCK1, RBPJ, RECQL4, RELB, RFX5, RFXANK, RFXAP, RIT1, RNASEH1, RNASEH2A, RNF168, RORC, RPH3AL, RPSA, RTEL1, RUNX1, SAG, SAMD9, SAMHD1, SBDS, SCN5A, SCNN1B, SEMA4A, SEMA7A, SEPSECS, SERPINA1, SERPING1, SFTPB, SGPL1, SHANK3, SHH, SHPK, SKIC2, SKIC3, SLC19A2, SLC19A3, SLC26A4, SLC29A3, SLC2A2, SLC30A2, SLC35C1, SLC3A1, SLC4A1, SLC5A5, SLC7A9, SMARCAL1, SMARCB1, SMC4, SNRPB, SNRPE, SNRPN, SOX2, SP110, SPINK5, SRP72, STAG3, STAT1, STAT2, STAT3, STAT5B, STIM1, STK4, STX1B, STXBP1, SUMO4, TAL1, TAL2, TAP1, TAP2, TAPBP, TARDBP, TBCK, TBK1, TBX1, TBX21, TCF4, TCF7L2, TCIRG1, TCN2, TERT, TF, TFRC, TG, TGFB1, TGFB2, TGFB3, TGM1, TGM6, TIRAP, TLR3, TLR5, TNFAIP3, TNFRSF13B, TNFRSF13C, TNFRSF1A, TNFRSF4, TNFSF11, TNPO3, TOE1, TP53, TPMT, TPO, TRAF3IP2, TRAIP, TREX1, TRIP11, TRMT10A, TRNT1, TSG101, TSHB, TSHR, TTC7A, TYK2, TYROBP, UBTF, UMPS, UNC119, UNG, VDR, VEGFA, VPS45, VPS53, VWF, WASHC5, WFS1, WIPF1, XRCC4, ZAP70, ZBTB24, ZMPSTE24, ZNF212
Column: 41467_2020_20087_MOESM11_ESM.xlsx-Supplementary_Data_8B-Immune_Dysregulation_genes
Caption: S-LDSC. We determined that the non-coding annotations retained the bulk of the overall signals (**8**)  Supplementary Dataset 8

Genes (712): AARS2, AASS, ABCA12, ABCA3, ABCB11, ABCC6, ABL1, ACADM, ACADS, ACADVL, ACAN, ACO2, ACOX1, ACSF3, ACTA1, ACTG2, ADA, ADAMTSL2, ADAMTSL4, ADAT3, ADK, AFG2A, AGA, AGL, AGPAT2, AGPS, AGRP, AGXT, AHCY, AHDC1, AIMP1, AKR1D1, AKT1, AKT2, ALAD, ALB, ALDH18A1, ALDH3A2, ALDOB, ALG12, ALG3, ALG9, ALMS1, ALPL, AMACR, ANTXR2, APOB, AQP2, ARCN1, ARFGEF2, ARSB, ASAH1, ASL, ASNS, ASS1, ASXL1, ASXL3, ATM, ATP6V0A2, ATP6V0A4, ATP6V1A, ATP6V1B1, ATP8B1, ATPAF2, ATR, ATXN7, AUH, AUTS2, B3GALT6, B3GLCT, B4GALT7, BAAT, BANF1, BCKDHA, BCKDHB, BCS1L, BLM, BMPR1A, BMPR1B, BRAF, BRCA2, BRPF1, BSCL2, BSND, BUB1B, C5, C8A, CA12, CANT1, CARS2, CASP8, CASR, CAV3, CAVIN1, CBL, CBS, CCDC8, CD2AP, CD3D, CD3G, CD40, CD79A, CD96, CDC45, CDC6, CDIN1, CDK5RAP2, CDKN1C, CDT1, CENPE, CEP57, CFTR, CHAT, CHST3, CIITA, CIT, CKAP2L, CLCNKA, CLDN16, CLMP, COA7, COG1, COG4, COG6, COG7, COL10A1, COL11A1, COL1A1, COL1A2, COL2A1, COL3A1, COL4A3, COL4A4, COL5A1, COL5A2, COL6A1, COL6A2, COL6A3, COL9A2, COL9A3, COMP, COQ2, COQ9, COX10, COX14, COX15, COX20, COX4I2, COX6B1, COX8A, CPAP, CPS1, CRIPT, CRTAP, CSNK2A1, CTC1, CTNS, CTSA, CUL7, CYB5R3, CYP11B2, CYP24A1, CYP27B1, CYP2R1, CYP7B1, DBT, DCLRE1C, DDOST, DDR2, DGAT1, DGUOK, DHCR24, DHCR7, DIAPH1, DLD, DLL3, DNA2, DNAJC21, DNAJC3, DNM1L, DNMT3A, DNMT3B, DOK7, DOLK, DONSON, DPM1, DPYD, DSP, DVL1, DYM, DYNC2H1, DYNC2I1, DYRK1A, DYSF, EARS2, EDN3, EED, EGFR, EHHADH, EIF2AK3, ELAC2, EMG1, EP300, EPAS1, EPCAM, EPG5, EPHA2, EPHX1, EQTN, ERCC3, ERCC4, ERCC6, ERCC8, ETHE1, EVC, EVC2, EXOSC8, EZH2, FAH, FAM111A, FAM20C, FANCA, FASTKD2, FBN1, FBXL4, FGFR1, FGFR2, FGFR3, FH, FIBP, FIG4, FLNB, FOXC1, FOXE3, FOXL2, FOXP1, FOXP2, FOXRED1, FSHB, FTO, FZD7, G6PC3, GALC, GALE, GALNS, GALT, GATA6, GATAD2B, GATM, GBA1, GBE1, GCDH, GDF5, GFAP, GH1, GHR, GHRHR, GJA1, GJB2, GLB1, GLI3, GLYCTK, GMNN, GNAS, GNB1, GNE, GNPAT, GNPTAB, GORAB, GPC6, GPD1, GPIHBP1, GPT2, GRIN2D, GUSB, GYS2, HADHA, HADHB, HERC1, HESX1, HIKESHI, HIVEP2, HNF1B, HNF4A, HPD, HRAS, HSD11B2, HSD17B4, HSD3B7, HSPA6, HSPG2, IFIH1, IGF1, IGF1R, IGF2, IGHMBP2, IHH, IKBKB, IL21, IL21R, IL7R, INPPL1, INSR, IRF8, IRS1, ITCH, JAG1, JAGN1, JAK3, KANSL1, KCNE2, KCNJ1, KCNJ6, KCTD2, KIF11, KMT2A, KMT2B, KMT2D, KRAS, LAMA3, LAMB3, LAMC2, LAMTOR3, LARP7, LAT, LBR, LCK, LCT, LEP, LHX3, LHX4, LIAS, LIFR, LIG4, LIPA, LMBRD1, LMNA, LRBA, LRPPRC, LYRM4, LYRM7, MAGEL2, MAN2B1, MAP2K1, MAP3K7, MARS2, MATN3, MBL2, MC2R, MC3R, MC4R, MCCC1, MCCC2, MCEE, MCM4, MDH2, MED17, MEF2C, MEFV, MEGF10, MGAT2, MIPEP, MLANA, MLYCD, MMAA, MMAB, MMACHC, MMP14, MPDU1, MPI, MPV17, MRPL3, MRPS16, MSH2, MSMO1, MSS51, MSTO1, MTO1, MTR, MTRFR, MTRR, MUSK, MVK, MYH3, MYMK, MYO5B, NACC1, NADK2, NAGLU, NAGS, NALCN, NBN, NDE1, NDN, NDUFA10, NDUFA11, NDUFA12, NDUFA2, NDUFA9, NDUFAF1, NDUFAF2, NDUFAF3, NDUFAF4, NDUFAF5, NDUFAF6, NDUFB3, NDUFB9, NDUFS1, NDUFS2, NDUFS3, NDUFS4, NDUFS6, NDUFS7, NDUFS8, NDUFV1, NDUFV2, NEK1, NEUROG3, NF1, NFIA, NFIX, NFKBIA, NFU1, NIN, NKX2-5, NKX2-6, NKX3-2, NLRC4, NLRP1, NNT, NOD2, NOG, NOTCH2, NPR2, NR0B2, NR1H4, NR3C2, NRAS, NSD1, NSMCE2, NSMCE3, NUBPL, NUP62, NUS1, OAZ3, OCA2, OCLN, ORC1, ORC4, ORC6, OTUD6B, OTULIN, OTX2, P3H1, P4HB, PARN, PC, PCCA, PCCB, PCNT, PCSK1, PDGFRB, PDHX, PDX1, PEPD, PET100, PEX1, PEX12, PEX13, PEX16, PEX2, PEX5, PEX7, PGM3, PHKB, PHKG2, PIEZO2, PIGY, PIK3CA, PIK3R1, PKHD1, PLAA, PLK4, PLOD1, PLXNB1, PMM2, PNLIP, PNP, PNPLA6, PNPO, POC1A, POLG, POLG2, POR, POU1F1, PPA2, PPARG, PPARGC1B, PPIB, PPP1CB, PPP1R15B, PRF1, PRKAG2, PRKAR1A, PROP1, PSMB8, PTDSS1, PTEN, PTH1R, PTHLH, PTPN11, PTPRC, PTRH2, PTS, PUF60, PUS1, PUS3, PYCR1, PYCR2, PYGL, RAB11FIP4, RAB33B, RAB3GAP1, RAG1, RAG2, RANGRF, RAPSN, RARS2, RB1CC1, RBBP8, RBCK1, RECQL4, RELB, REST, RET, RFT1, RFX5, RFXANK, RFXAP, RGS9, RIN2, RIT1, RMND1, RNF125, ROGDI, ROR2, RPL5, RPS19, RPS26, RRM2B, RTEL1, RTTN, RYR1, SAMD9, SAMHD1, SAR1B, SARS2, SBDS, SCARF2, SCN11A, SCNN1A, SCNN1B, SCNN1G, SCO1, SDC3, SDHA, SDHAF1, SDHD, SEC23A, SEC61A1, SELENON, SERAC1, SETBP1, SETD2, SFTPB, SFTPC, SGO1, SHANK3, SHH, SHPK, SI, SIL1, SIM1, SKIC2, SKIC3, SLC10A2, SLC12A1, SLC12A3, SLC17A2, SLC17A5, SLC19A2, SLC22A5, SLC25A13, SLC25A15, SLC25A19, SLC25A3, SLC25A46, SLC26A2, SLC26A3, SLC29A3, SLC2A1, SLC2A2, SLC34A1, SLC34A3, SLC35C1, SLC35D1, SLC39A4, SLC39A8, SLC46A1, SLC4A1, SLC52A3, SLC5A1, SLC5A2, SLC6A9, SLC7A7, SLX4, SMAD4, SMARCA2, SMARCD2, SMPD1, SNAI2, SNAP29, SNAPC3, SNRPN, SNX10, SON, SOS1, SOST, SOX2, SOX9, SPART, SPINK5, SPR, ST3GAL5, STAMBP, STAR, STAT1, STAT3, STAT5B, STT3A, STT3B, SUCLA2, SUCLG1, SUGCT, SUOX, SURF1, TACO1, TADA1, TAF13, TANGO2, TBL1XR1, TBX1, TBX15, TBX6, TCIRG1, TCN2, TERT, TFAM, TG, TGDS, TGFB1, TGFB3, TGM1, THAP4, THRA, THRB, TIMMDC1, TINF2, TJP2, TMEM126B, TMEM165, TMEM216, TMEM70, TMPRSS15, TNFRSF11B, TP53, TP63, TPM3, TPO, TRAIP, TRIM37, TRIP11, TRMT10A, TRMT10C, TRMT5, TRPS1, TRPV3, TRPV4, TSEN54, TTC7A, TUBGCP6, UAP1, UBA5, UBR1, UCP3, UMPS, UNC80, VDR, VIPAS39, VPS33B, WDR62, WNT5A, WT1, WWOX, XRCC4, XYLT1, XYLT2, YARS2, ZAP70, ZBTB18, ZFP57, ZNF148
Column: 41467_2020_20087_MOESM11_ESM.xlsx-Supplementary_Data_8B-Growth_Defect_genes
Caption: S-LDSC. We determined that the non-coding annotations retained the bulk of the overall signals (**8**)  Supplementary Dataset 8

Genes (219): ABL1, ACAN, ACE, ACP5, ADA2, ADAM17, ADD1, ADRB2, AGA, AGL, AGT, AGXT, AIP, AKT1, ALPL, ANKH, ANTXR2, APRT, ASCC1, ASPN, ATP2A2, ATP6V1B1, ATP7B, B2M, BANF1, BEST1, BMP2, BRCA2, C1R, CALM1, CANT1, CASR, CCL2, CCR5, CD44, CDC73, CDH1, CDKN1C, CFH, CFTR, CHRM3, CHRNA1, CHRND, CLDN10, CLDN14, CLDN16, COL1A1, COL1A2, COL2A1, COL3A1, COPA, CREBBP, CTCFL, CTNNA1, CTNNB1, CTNS, CTSK, CTSO, CXCL12, CXCR4, CYP19A1, CYP24A1, CYP2C9, DNAJC5B, DYNC2H1, EDNRB, EPAS1, EQTN, ERBB3, ESR1, FGF23, FGF8, FGFR1, FGFR2, FGFR3, FKBP10, FLT3, FN1, FSHB, FSHR, FZD7, G6PC1, GALNS, GALNT3, GCDH, GCK, GCM2, GDF5, GH1, GHR, GJB2, GNA11, GNAS, GP6, GPR31, GPX4, GRHPR, HBB, HFE, HGD, HNF1A, HNF1B, HPGD, HRAS, HTRA1, IFIH1, IFNG, IL10, IL1B, IL1RN, IL2RA, IL6, INSR, IRF8, ITGB2, ITGB3, JAG1, JAK2, KL, KLK4, LAMTOR3, LDLR, LEP, LRRK2, MATN3, MC3R, MEFV, MEN1, MKKS, MLH1, MMACHC, MMP14, MMP2, MMP9, MOCOS, MOCS1, MOCS2, MSH2, MYADM, NCF1, NFKB1, NFKB2, NGF, NHERF1, NOD2, NOG, NOTCH1, NOTCH2, NPM1, OPLAH, OTULIN, PAX6, PEX1, PEX5, PGRMC2, PICALM, PIK3CA, PKHD1, PLCG2, PPARG, PPP2R1A, PRG4, PRKACA, PRKAR1A, PRSS1, PTH1R, PTPN11, PYGM, RELB, REN, RHO, SBDS, SCO1, SERPINF1, SERPINH1, SHH, SLC17A2, SLC17A8, SLC1A1, SLC26A1, SLC2A1, SLC2A9, SLC34A1, SLC34A3, SLC36A2, SLC37A4, SLC3A1, SLC4A1, SLC6A19, SLC6A20, SLC7A9, SLCO2A1, SMAD4, SMO, SOD1, SPARC, SPINK1, SQSTM1, STAT1, STAT3, STX16, TBX1, TET2, TGFB1, TGFBI, TGM1, TNFRSF11B, TNFSF11, TP53, TRNT1, TSG101, TWIST1, UBE3A, UMOD, VHL, XDH, ZAP70, ZMPSTE24, ZNF687
Column: 41467_2020_20087_MOESM11_ESM.xlsx-Supplementary_Data_8B-Bone_and_Uric_Acid_Disorder_genes
Caption: S-LDSC. We determined that the non-coding annotations retained the bulk of the overall signals (**8**)  Supplementary Dataset 8

Genes (617): AAAS, ABCA1, ABCB4, ABCC8, ABCC9, ABCG2, ABO, ACADM, ACADS, ACE, ACTA1, ACTN4, ADA, ADAT2, ADD1, ADIPOQ, ADK, ADRB2, ADSL, AGL, AGPAT2, AGRP, AGT, AGTR1, AIP, AIRE, AKT1, AKT2, ALB, ALDH18A1, ALG9, ALMS1, ALOX5, ALX3, ANGPTL3, ANGPTL4, ANK1, APOA1, APOA5, APOC3, APOE, APP, APPL1, AQP2, AQP3, AQP7, ARL6, ARNT2, ARV1, ASIP, ASXL2, ATF6, ATM, ATP6V0A2, ATXN3, ATXN7, AVP, B2M, B9D2, BANF1, BAX, BBS1, BBS10, BBS4, BCHE, BCR, BCS1L, BLK, BLM, BMP1, BMP2, BRCA2, BSCL2, C19orf12, C1R, C3, C9orf72, CACNA1A, CAPN10, CAPN5, CASP10, CAT, CAV1, CAV3, CAVIN1, CCDC28B, CCL2, CCL5, CCND1, CCR5, CD36, CD3E, CD44, CD59, CD8A, CDC73, CDH1, CDK4, CDK5, CDKN1B, CDKN1C, CDKN2A, CEBPA, CEL, CEP19, CETP, CFB, CFD, CFHR3, CFTR, CHIC2, CHKB, CHRNA1, CIDEC, CISD2, CLCNKA, CLEC7A, CLMP, CNBP, COA7, COL1A1, COL9A1, COX10, COX14, COX15, COX20, COX6B1, COX8A, CP, CPS1, CREB1, CREBBP, CRLF1, CST9, CTCFL, CTLA4, CTNS, CTSA, CTSC, CX3CR1, CXCL12, CXCR4, CYCS, CYP19A1, CYP2C9, DBH, DCAF17, DCXR, DDOST, DGUOK, DHTKD1, DMPK, DMXL2, DNAJC3, DNMT1, DYNC1H1, DYRK1B, DYSF, ECE1, EED, EEF1A2, EHHADH, EIF2AK3, ENPP1, EPHX2, EPO, ERBB3, ERCC2, ERCC4, ESR1, ETV6, EXOSC3, EZH2, F2, F5, FAH, FAM111B, FANCA, FAS, FASTKD2, FBN1, FBP1, FBXL4, FECH, FGF8, FGFR1, FGFR2, FGFR3, FGL1, FKRP, FKTN, FLT3, FOXC2, FOXO1, FOXRED1, FTO, FUCA1, FUS, FXN, GAA, GAD1, GAL, GALK1, GATA6, GBE1, GCGR, GCK, GCKR, GDAP1, GDF5, GDNF, GH1, GHR, GLI2, GLIS3, GLRX5, GLUD1, GMPPB, GNA11, GNAS, GNB1, GP1BA, GPD1, GPIHBP1, GYS1, HADH, HAMP, HBA1, HBA2, HBB, HCRT, HESX1, HEXA, HEXB, HFE, HINT1, HLA-DQB1, HMCN1, HMOX1, HNF1A, HNF1B, HNF4A, HNRNPDL, HP, HPS1, HRAS, HSD11B1, HSD17B4, HSPB1, HSPG2, HTR1A, HTRA2, HTT, IDUA, IER3IP1, IFIH1, IGF1, IGF1R, IGF2, IKBKB, IL10, IL11RA, IL12B, IL1B, IL1RN, IL2RA, IL6, IL6R, INF2, INPPL1, INSL6, INSR, IRF7, IRGM, IRS1, IRS2, ISCU, ITCH, ITGA7, ITGB3, ITPR1, ITPR2, JAG1, JAK2, KCNC3, KCNE2, KCNH1, KCNH2, KCNJ11, KCNJ6, KCTD1, KCTD2, KDR, KHK, KIF11, KIF1A, KISS1R, KIT, KLF11, KLF6, KRAS, KRT18, KRT5, KRT8, LARS2, LCK, LDHB, LDLR, LEP, LEPR, LIG4, LIPA, LIPC, LIPE, LMF1, LMNA, LMNB1, LMNB2, LPIN1, LPIN2, LPL, LPP, LRBA, LRP5, LRP6, MAD1L1, MAP2K1, MAPK8IP1, MBL2, MC2R, MC3R, MC4R, MEF2A, MGME1, MKKS, MKRN3, MLLT10, MMP1, MMP14, MMP2, MNX1, MOG, MPO, MPZ, MRE11, MSH3, MSH6, MSR1, MSTN, MTTP, MYBPC1, MYD88, MYH7, NAT2, NBN, NCSTN, NDN, NDRG1, NDUFA10, NDUFA11, NDUFA12, NDUFA2, NDUFA9, NDUFAF1, NDUFAF2, NDUFAF3, NDUFAF4, NDUFAF5, NDUFAF6, NDUFB3, NDUFB9, NDUFS1, NDUFS2, NDUFS3, NDUFS4, NDUFS6, NDUFS7, NDUFS8, NDUFV1, NDUFV2, NEDD4L, NEFL, NEU1, NEUROD1, NEUROG3, NF1, NFKB1, NFKBIA, NLRP3, NOD2, NOS2, NOS3, NOTCH1, NOTCH2, NPHP1, NPHP3, NPM1, NPPA, NR0B2, NR1H4, NR3C1, NR4A3, NRAS, NSD3, NSMCE2, NT5E, NUBPL, NUP214, OPA1, OSR2, OTULIN, OXCT1, P2RY12, PAH, PAX4, PAX6, PBX1, PCBD1, PCNT, PCSK1, PDE4D, PDGFB, PDGFRB, PDX1, PET100, PFKM, PGRMC2, PHKG2, PICALM, PIK3CA, PIK3R1, PIP5K1C, PKD1, PKHD1, PLA2G6, PLA2G7, PLCD1, PLIN1, PMM2, PNPLA2, PNPLA6, POC1A, POLD1, POLG, POMC, POMT1, PON1, PPARG, PPARGC1B, PPP1R15B, PPP1R3A, PPTC7, PRDM16, PRKACA, PRKCD, PRKD1, PROC, PROK2, PROS1, PRSS1, PRUNE1, PRX, PSAP, PSMB8, PSTPIP1, PTEN, PTF1A, PTGIS, PTHLH, PTPRC, PUS1, PYCR2, RAB31, RAB7A, RBP4, REEP1, RET, RFX6, RRM2B, RTN2, RUNX1, RYR1, SACS, SALL4, SARS2, SCARB1, SCN10A, SCN4A, SCNN1A, SCNN1B, SCNN1G, SCO1, SCYL1, SDC3, SDHA, SDHD, SEC61A1, SELENON, SERPINB7, SERPINE1, SERPINF1, SETBP1, SGCB, SGCG, SH2B3, SH3PXD2B, SHH, SIM1, SIX3, SIX5, SLC12A1, SLC14A1, SLC16A1, SLC16A12, SLC17A2, SLC19A2, SLC29A3, SLC2A1, SLC2A10, SLC2A2, SLC34A1, SLC36A2, SLC37A4, SLC3A1, SLC40A1, SLC46A1, SLC52A3, SLC5A1, SLC5A2, SLC5A7, SLC6A19, SLC6A20, SLC6A4, SLN, SMAD4, SMAD9, SMARCB1, SMARCD2, SMPD1, SNRPN, SOD1, SOX10, SOX5, SPART, SPAST, SPINK1, SPRTN, SPTLC1, SPTLC2, SQSTM1, ST3GAL5, STAC3, STAT1, STAT3, STK11, STRADA, STUB1, SUMO4, SURF1, TACO1, TAL1, TAL2, TAP1, TBC1D4, TBX1, TERT, TFAM, TFAP2B, TFG, TFR2, TGFB1, TGIF1, TH, TIMMDC1, TK2, TMEM126B, TNFAIP3, TNFRSF11B, TNNI2, TOR1A, TP53, TP63, TPM2, TPM3, TREM2, TRIM37, TRMT10A, TTC7A, TTR, TWIST1, TWIST2, TWNK, TYMP, TYROBP, UBR1, UCP3, UMOD, VANGL1, VDR, VEGFA, VHL, VIPAS39, VPS13B, VPS33B, VRK1, WDR62, WFS1, WRN, XPA, XRCC4, ZBTB20, ZEB1, ZEB2, ZFP57, ZFYVE26, ZMPSTE24, ZNF212
Column: 41467_2020_20087_MOESM11_ESM.xlsx-Supplementary_Data_8B-Insulin_Disorder_genes
Caption: S-LDSC. We determined that the non-coding annotations retained the bulk of the overall signals (**8**)  Supplementary Dataset 8

Genes (439): ABCA1, ABCA12, ABCB11, ABCB4, ABCD3, ABCG5, ABCG8, ACE, ACKR1, ACP5, ACTN1, ADA, ADA2, ADAMTS13, ADAT2, ADGRG6, ADIPOQ, AGPAT2, AGT, AGTR1, AIRE, AK1, AKR1D1, AKT1, ALDOA, ALDOB, ALG1, ALMS1, ANK1, ANKRD26, ANO6, AP3B1, AP3D1, APOA1, APOE, APP, ARHGAP26, ARHGDIA, ARSB, ASAH1, ASXL1, ATM, ATP8B1, ATXN3, B2M, B4GALT1, BLOC1S3, BLOC1S6, BMP2, BMP4, BMPR2, BPGM, BRAF, BSCL2, BTD, BUB1B, C5AR2, C9orf72, CALR, CARD11, CASP10, CASP8, CASR, CAVIN1, CBL, CBS, CC2D2A, CD151, CD27, CD36, CD40, CD55, CD59, CDAN1, CDIN1, CDK13, CEBPA, CFC1, CFI, CFTR, CHIC2, CHST14, CLDN3, CNBP, COG4, COL2A1, COL3A1, COL4A2, CORIN, COX4I2, CPO, CPOX, CR1, CR2, CREBBP, CSF2RB, CTLA4, CTNNA3, CTNS, CTSK, CTSO, CXCR4, CYBA, CYCS, CYP11B1, CYP21A2, CYP2A6, CYP2C19, CYP2C9, CYP7B1, DCDC2, DCLRE1C, DCXR, DGKE, DGUOK, DIAPH1, DLL4, DMPK, DNAH11, DNAI1, DONSON, DPM1, DTNBP1, DYNC2LI1, EDN1, ELN, ENTPD1, EP300, EPAS1, EPB42, EPHX1, EPOR, ERCC6, ERCC8, ESCO2, ESR1, ETV6, F10, F12, F13A1, F13B, F2, F5, F7, FAH, FAM111A, FAS, FASLG, FERMT3, FGA, FGB, FGG, FGL1, FLI1, FLT3, FMO3, FUCA1, FYB1, G6PC1, G6PC3, GAA, GALE, GALNT9, GALT, GATA2, GATA4, GBA1, GBE1, GFI1B, GJA1, GLB1, GLI3, GLIS3, GLRX5, GNAQ, GNAS, GNE, GNPTAB, GNS, GP1BA, GP6, GP9, GPD1, GPI, GPIHBP1, GSN, GSS, GSTZ1, GUSB, GYPA, GYPC, HADHA, HAMP, HBA1, HBA2, HBB, HFE, HGSNAT, HK1, HMOX1, HPGD, HPS1, HPS5, HPS6, HRG, HSD11B2, HSD3B7, ICOS, IDUA, IFIH1, IFT172, IGF1R, IHH, IL1RN, IL21, IL21R, IL2RA, IL6, IL7R, ITCH, ITGA2B, ITGB3, ITK, JAK2, KCNH1, KCNN4, KIT, KLF1, KLKB1, KNG1, KRAS, KRT1, KRT10, L2HGDH, LAMTOR3, LAT, LBR, LIPA, LMBR1, LPA, LPL, LPP, LRBA, LYST, LYZ, MAN2B1, MARS2, MBL2, MCM4, MECOM, MED13L, MEFV, MERTK, MET, MKS1, MLLT10, MMACHC, MPI, MPIG6B, MPL, MTAP, MTHFR, MTOR, MVK, MYB, MYCN, MYH9, NAGLU, NBEAL2, NCF1, NCF2, NDN, NEDD1, NEK8, NEU1, NF1, NKX2-5, NLRC4, NLRP1, NNT, NODAL, NOS2, NOS3, NOTCH1, NPC1, NPC2, NPHP3, NPHS1, NPM1, NR1H4, NR3C2, NRAS, NSD3, NUP214, OCLN, OSR2, P2RY12, PBX1, PDE4D, PDGFRA, PEPD, PEX2, PGM1, PGRMC2, PHKG2, PICALM, PIEZO1, PIGM, PIGN, PIK3CA, PIK3CD, PIK3R1, PIP5K1C, PKHD1, PKLR, PLA2G7, PLAU, PLG, PLOD1, PLXNB1, PMM2, PNP, POLH, PON1, PPARG, PRDM16, PRF1, PRG4, PRKACG, PRKCD, PRKG1, PRNP, PROC, PROS1, PROZ, PRSS1, PSAP, PSMB8, PTCH1, PTEN, PTPN11, PTPRC, PXMP2, RAB27A, RAG1, RAG2, RASGRP2, RBM8A, RELB, RHAG, RIN2, RNASEH2A, RORC, RPGRIP1L, RPH3AL, RPS14, RPS19, RPSA, RUNX1, SAG, SCN9A, SCYL1, SDHA, SDHAF1, SDHD, SEC23B, SERAC1, SERPINA1, SERPINB7, SERPINC1, SERPIND1, SERPINE1, SERPINF2, SF3B1, SGSH, SH2B3, SHH, SLC17A5, SLC19A2, SLC22A5, SLC29A3, SLC2A1, SLC2A10, SLC30A10, SLC35A1, SLC39A4, SLC4A1, SLC7A7, SLFN14, SMARCD2, SMPD1, SNCA, SNRPN, SNX10, SOS1, SOX18, SPARC, SPINK1, SPTB, SRC, STEAP3, STIM1, STOX1, STRA6, STX11, SUMF1, TAC3, TAF2, TAL1, TALDO1, TCIRG1, TERT, TET2, TGFB1, THBD, THPO, TLR5, TMEM67, TNFRSF13B, TNFRSF1A, TNFRSF4, TRAPPC12, TREX1, TRPC3, TRPV4, TUBB1, UBA5, UNC13D, UROS, USB1, VEGFA, VHL, VKORC1, VMA22, VPS13B, VPS33A, VPS45, VWF, ZAP70
Column: 41467_2020_20087_MOESM11_ESM.xlsx-Supplementary_Data_8B-Disorders_of_Platelet_Function_genes
Caption: S-LDSC. We determined that the non-coding annotations retained the bulk of the overall signals (**8**)  Supplementary Dataset 8

Genes (274): AAAS, ABCC6, ABCC8, ABCC9, ACADVL, ACO2, ACTA1, ACTC1, ACTN2, ADAR, ADRB1, AGPAT2, AGT, AGXT, AKAP9, ANK2, ANK3, ASCL1, ATAD3A, ATP7B, BAG3, BANF1, BDNF, BRAF, BRAT1, CACNA1B, CACNA1C, CACNA1D, CACNA1S, CACNB2, CALM1, CALM2, CALR, CASQ2, CAV3, CAVIN1, CD3D, CITED2, CNBP, CNTROB, COL1A2, COL4A1, COQ4, COQ9, CPO, CPOX, CPT2, CREBBP, CRYAB, CSRP3, CTNNA3, CTSD, CYP2A6, CYP2C19, CYP2C9, D2HGDH, DBH, DCAF17, DES, DHTKD1, DMPK, DNAJC19, DNAJC5B, DOK7, DOLK, DPP6, DRD4, DSC2, DSC3, DSG2, DSP, DST, DTNA, DYSF, ECE1, EDN3, EFEMP2, ELN, ELP1, EPAS1, EPHX2, EQTN, ERCC6, ERCC8, ETFA, ETFB, ETFDH, EYA1, F5, FBP1, FGA, FGFR3, FKTN, FLAD1, FLNC, FMO3, FOXC2, FOXE3, GAA, GATA4, GATAD1, GBE1, GDNF, GJA1, GJA5, GLUL, GNAI2, GNAO1, GNB5, GPD1L, GPX4, GUSB, GYG1, HCN4, HMBS, HPGD, HRAS, HTR1A, HTRA2, IDUA, IFNG, ISCU, JPH2, JUP, KANK2, KCNA5, KCNC1, KCND3, KCNE1, KCNE2, KCNE3, KCNH2, KCNJ2, KCNJ5, KCNK3, KCNQ1, KCTD2, KIF1B, KYNU, LDB3, LEMD2, LIPT1, LMNA, LPA, LRP6, LTBP4, MAPT, MFAP5, MGME1, MPO, MPZ, MTO1, MUSK, MYBPC3, MYH6, MYH7, MYL2, MYL3, MYL4, MYLK2, MYOZ2, MYPN, NDN, NEXN, NKX2-5, NOBOX, NOTCH2, NPPA, NTRK1, NUP155, OCA2, PAQR6, PAX8, PEX12, PEX5, PGM1, PHOX2B, PITX2, PKP2, PLCG2, PLEC, PLN, POPDC1, PPA2, PPARGC1B, PPOX, PPTC7, PRDM16, PRKAG2, PROC, PSEN1, PSEN2, PSMB8, PTCH1, PTCH2, PTPN11, RAB11FIP4, RAPSN, RASA1, RBM20, RET, RNASEH2A, RNF125, RYR1, RYR2, SCN1B, SCN2B, SCN3B, SCN4A, SCN4B, SCN5A, SCN9A, SDHA, SDHB, SDHC, SDHD, SELENON, SEMA3A, SGO1, SIX5, SLC12A3, SLC16A1, SLC19A2, SLC22A5, SLC25A20, SLC25A26, SLC36A2, SLC6A19, SLC6A2, SLC6A20, SLC6A5, SMAD3, SMC4, SMO, SNRPN, SNTA1, SYNE2, TAB2, TANGO2, TBX3, TBX5, TCAP, TECRL, TGFB3, THRB, TLL1, TMEM43, TMEM70, TNFRSF11B, TNNC1, TNNI3, TNNT2, TPM1, TPM3, TRDN, TRIO, TRPA1, TRPM4, TSC1, TSC2, TSEN54, TSHR, TSLIG1, TSPYL1, TTN, TTR, TWNK, USP18, VCL, VHL, VKORC1, WNT5A, YWHAG, ZBTB42
Column: 41467_2020_20087_MOESM11_ESM.xlsx-Supplementary_Data_8B-Arrythmia_genes
Caption: S-LDSC. We determined that the non-coding annotations retained the bulk of the overall signals (**8**)  Supplementary Dataset 8

Paper: PMC7721881 (part 11 of 81)
